Paper: PMC12462218
Source: Rummagene, which extracts columns of genes from supplementary tables. Genes are given as human symbols even where the study used another organism, and not in the table's order.

Column: 12967_2025_6889_MOESM5_ESM.xlsx-Sheet1-Immunogenic_cell_death
Genes (34): FOXP3 IFNB1 HSP90AA1 ENTPD1 IL1B NT5E HMGB1 CASP8 IL17RA IL10 MYD88 CASP1 LY96 IL17A CD8A IFNG EIF2AK3 PDIA3 CXCR3 CALR NLRP3 TNF IFNA1 BAX CD4 IFNGR1 PIK3CA ATG5 PRF1 IL1R1 TLR4 P2RX7 CD8B IL6

Column: 12967_2025_6889_MOESM6_ESM.csv--Gene
Genes (44): WFDC2 KCNQ1 IL7R MS4A1 POLQ NT5E CDKN3 MELTF RRM2 PTTG1 CD19 GNPNAT1 CD79A TTYH3 PTGES GRIA1 RRAS GCLC KRT6A NMUR1 NME4 PLK1 CTSG LOXL2 SLC2A1 SPOCK1 BEX4 CNGA3 LDHA ANLN PCSK9 COL1A1 ECT2 INHA HMMR SLC7A11 S100P HSPD1 SLC7A5 BARX2 IL5RA BMAL2 SFTPB SFTPD
